Paper: PMC7464346
Gene lists read by software from the paper's tables and supplementary files (Rummagene). Names were converted to human gene symbols, whatever the organism studied; row order is not kept.

Column: brainsci-10-00504.nxml--Symbol
Genes (14): APC, ATP10A, CACNA2D2, CRIM1, CSMD1, DST, MEGF8, MT-CO1, PCSK1, PKHD1, RNF213, VWF, ZFP1, ZNF300

Column: brainsci-10-00504.nxml--Symbol_1
Genes (16): ABL2, ADGRG4, ASS1, ATP7B, C16orf96, CHFR, ELF2, FGFR3, KIF9, MAGED4, MEGF11, NRAP, RAPGEF6, RECK, RYR2, THSD7A

Column: brainsci-10-00504.nxml--Symbol_2
Genes (16): ADAMTSL3, ADNP, ASTN2, CEP295, DMAC1, FAT1, FOXA1, GNPTAB, HDC, KMT5B, LAMB4, NAV3, NF1, PSD3, USP28, ZMYM4
